Paper: PMC8613272
Source: Rummagene, which extracts columns of genes from supplementary tables. Genes are given as human symbols even where the study used another organism, and not in the table's order.

Column: 41525_2021_Article_259.nxml--Gene
Caption: positive (Δκrisk > 0) and largest negative (Δκrisk < 0) change in curvature, yielding **1**  Changes in average scalar curvature based on risk (low vs high)CREBBPSHC1PTK2ARMYCJUNLYNYWHAQGSK3BSTAT1CDK5FN1COPS6SMAD3PAK1MYOCSMURF1SUMO1PARP1CRMP1HSF1HIPK2CDC42POU2F1ACVR1HTTJAK1PDPK1PIK3R2FGFR1CDKN1AMAGEA11GNAI1PRKCEXPO1BTKMUC1EIF2AK2CASP8CSNK2A2MDM2NTRK1ADAM15FASLGVIMCD247AXIN1SMARCA4SNAPINPPP2R5A
Genes (50): FXR2, PRKCA, UBB, XRCC6, NR3C1, PCNA, RPA1, PIK3R1, HRAS, HGS, SUMO4, TGFBR1, RB1, SMAD7, COIL, CTNNB1, DLG4, ACTB, TP53, RASA1, RAC1, GRB2, DVL2, RHOA, CRK, PRKCD, AKT1, PLCG1, SMAD4, CHD3, SMAD2, RAF1, APP, SRC, EGFR, BRCA1, ESR1, POLR2A, NCOR1, YWHAE, MAPK1, EWSR1, EP300, ATXN1, BCL2, ARRB2, RANBP9, MAPK14, HDAC3, HSP90AA1

Column: 41525_2021_Article_259.nxml--Gene_1
Genes (50): PARP1, CDK5, FGFR1, PTK2, CRMP1, CREBBP, PAK1, PIK3R2, HTT, CASP8, JUN, NTRK1, YWHAQ, XPO1, CD247, GNAI1, SNAPIN, CSNK2A2, LYN, HSF1, POU2F1, COPS6, SMAD3, FASLG, PPP2R5A, HIPK2, CDKN1A, ACVR1, EIF2AK2, AR, VIM, CDC42, SMARCA4, SUMO1, FN1, AXIN1, SMURF1, PDPK1, MAGEA11, BTK, ADAM15, PRKCE, MYC, MUC1, JAK1, MYOC, MDM2, SHC1, STAT1, GSK3B
